Source: Rummagene, which extracts columns of genes from supplementary tables. Genes are given as human symbols even where the study used another organism, and not in the table's order.

Genes (5): PNPLA3, SOD2, MBOAT7, TM6SF2, FTO
Column: fgene-13-970854.nxml--Gene
Caption: in Table 2. The allele and genotype distributions of these SNPs are presented in **Table 3**  Analyzed genes allele and genotype distribution in lean individualsFTOLean NALFDLean non-NAFLDSOD2TM6SF2MBOAT7PNPLA3

Paper: PMC9622784
